Gene lists read by software from the paper's tables and supplementary files (Rummagene). Names were converted to human gene symbols, whatever the organism studied; row order is not kept.

Genes (463): AARS1, ABAT, ABCC1, ABCD3, ACADSB, ACER3, ACLY, ACVR1C, ADAMTS16, ADCK5, ADCY5, ADCY9, ADPGK, AGPAT4, AHCYL1, AK1, ALDH9A1, ALDOA, ALG5, ALKBH7, ANGPTL6, ANKRD10, ANKRD33B, AOPEP, AP2A2, APBA2, AQP11, AQP4, ARHGAP24, ARHGAP39, ARHGEF12, ARHGEF16, ARHGEF2, ARSB, ASB13, ATF3, ATF5, ATF6, ATG16L2, ATRIP, ATXN2L, AURKA, B3GNT9, BACE1, BAG2, BAG3, BAIAP2L1, BBS2, BDH1, BLTP1, BPNT1, C1QA, CACNA1D, CADM1, CAMK1G, CAMK2N1, CAMTA1, CAPRIN2, CARS1, CCDC107, CCKBR, CDK15, CDKN1A, CELF2, CLIC4, CLPTM1L, CMIP, CNN3, CNOT6L, CNTN4, COL4A1, COL6A3, COMT, COPS6, CPSF1, CPT1A, CREM, CRYBB1, CSF1, CTSD, CTSF, CXCL12, CXXC4, CXXC5, CYB561, CYB5R1, DAPK1, DBI, DCAF7, DCAF8, DCAKD, DCUN1D3, DDHD2, DDOST, DDX31, DDX5, DECR2, DENND2B, DENND2D, DERL1, DGKG, DIRAS2, DLC1, DLG5, DMBX1, DNAJB2, DNAJC6, DNER, DOCK1, DPAGT1, DPF2, DPP10, DPP4, DPY19L3, DTX2, DUSP4, EAF1, ECD, ECI2, EGR1, EIF1, EIF4EBP1, ELL2, ELOVL7, ENO2, EPHA8, EPRS1, EPS15L1, EPS8, ERI2, ERN1, ERO1A, ERP44, ERRFI1, ETV5, EWSR1, EYA1, FAM222A, FANCC, FBP2, FBXO21, FFAR1, FGD4, FHIT, FNBP1, FNDC3B, FOSB, FOXO1, FOXP2, FPGS, FUBP1, FYRD1, GAA, GAD2, GALNT18, GAS2, GDPD1, GLCCI1, GLI2, GLP1R, GMDS, GMPPB, GNG2, GNG4, GORASP2, GPD2, GPR108, GPR158, GPR3, GPT2, GRIA4, GRTP1, GSDMA, GSDMD, GSE1, GSTM1, GTF2I, GTF3C1, GTF3C4, HAPLN4, HARS1, HAX1, HDAC5, HELZ, HEPACAM2, HERPUD1, HID1, HIGD2A, HIP1, HIP1R, HIVEP3, HMG20A, HMOX1, HMOX2, HNRNPM, HSD17B7, HSPA9, HSPB6, IER3, IGF1R, INPP4A, INPP5F, IQGAP2, IRF2, ISG20, ITGAV, ITPKB, ITPR1, JAK1, JUNB, JUP, KAT2B, KCNIP1, KCNU1, KDM2B, KIAA0319L, KIF12, KIFC3, KLHL3, KRTCAP2, LASP1, LBR, LIN9, LINGO4, LMNA, LMO1, LMTK1, LRRC59, LURAP1, LYPLAL1, MACF1, MACROD1, MAD1L1, MAP2, MAPK3, MAPRE2, MCF2L, MEGF11, MFN2, MFSD11, MIB2, MLLT11, MMUT, MPC1, MPHOSPH9, MPP3, MTCH1, MTFR1L, MTHFD1L, MYO3A, MYT1, NAA60, NAP1L4, NAV1, NBEAL2, NCOA2, NECAB2, NET1, NFE2L1, NFIX, NHERF1, NIBAN1, NINJ1, NISCH, NOL4, NOMO1, NOMO2, NOMO3, NOTCH1, NPTX1, NREP, NRIP3, NUCB1, NUCB2, NUDT16L1, NUMA1, NUPR1, OGDHL, OGG1, ORC6, OSGIN1, OXTR, P4HB, PACC1, PACS1, PAM, PAPPA2, PARVA, PC, PDE10A, PDHB, PDK1, PEX19, PFKFB2, PHGDH, PHYH, PITPNM1, PKD1L3, PKLR, PKMYT1, PKP4, PLA2G12A, PLCH1, PLCXD3, PLD1, PLD3, PLEKHA2, PLOD3, PLSCR4, PMPCA, PPFIA1, PPP1R15A, PPP2R1A, PRC1, PRKAA1, PRKCSH, PRPSAP1, PRUNE2, PSAT1, PSMD13, PTER, PTGS2, PTPRN, PVR, PYCR1, QPCTL, RAB27A, RAB37, RAB3D, RABGAP1L, RANBP3, RBFOX2, RBPMS, RCC2, REEP5, RELB, RGL1, RGS9, RIMKLA, RNF34, RO60, RORC, RPL4, RSBN1, RUSC1, S100A10, SCGN, SDHA, SEMA4B, SERPINB6, SESN3, SGIP1, SGMS2, SH2D5, SIK1, SIPA1L3, SLC12A4, SLC17A9, SLC1A5, SLC22A23, SLC25A20, SLC25A23, SLC2A5, SLC2A6, SLC30A7, SLC30A8, SLC31A1, SLC35B1, SLC35F5, SLC35G2, SLC37A1, SLC37A4, SLC39A11, SLC39A7, SLC3A2, SLC40A1, SLC7A1, SLC7A11, SLC7A2, SOD2, SPCS1, SPP1, SPRED2, SPRY4, SQLE, SRPRB, SSBP2, SSR1, ST3GAL1, ST6GALNAC5, STAM2, STAT3, STK32A, STRIP1, STRN4, STT3A, SV2B, SYT2, SYT4, TAGLN2, TARS1, TBC1D8, TBL2, TECPR1, THSD4, TIFA, TIPARP, TLCD4, TLCD4-RWDD3, TM4SF4, TMC7, TMED3, TMEM120B, TMEM175, TMEM208, TMEM39A, TMEM41B, TNFRSF12A, TNFRSF9, TPCN1, TPM1, TRAM1, TRIB1, TRPM5, TSHZ3, TSPAN14, TTC22, TTC28, TTC33, UACA, UAP1, UBAP2L, UBTD2, UCN3, UCP2, UNC13A, UNC80, UPP1, UROD, USP24, USP33, VASH2, VAT1L, VAV2, VAV3, VGF, VMP1, VPS8, VWA5B2, WDFY3, WDR11, WDR6, WDR82, WIPI1, YARS1, YIF1B, YIPF2, YIPF5, ZBTB38, ZBTB40, ZFAND2A, ZFHX3, ZFTRAF1
Column: media-4.xlsx-lipotoxicity_ranked_genes-SYMBOL
Caption: (Table S3) and their lipotoxicity rank on the y-axis (based on differential expression p-value, **Table S4**)

Paper: PMC9979987
